Gene lists read by software from the paper's tables and supplementary files (Rummagene). Names were converted to human gene symbols, whatever the organism studied; row order is not kept.

Genes (43): BMP6, TXK, IL2RB, MYL9, WNT5B, CD247, TUBB6, CD3E, LYZ, MMP9, PPP2R2B, CLTCL1, CD36, CD40LG, MMP8, ICOS, GNG11, TRAT1, IL2RA, ZAP70, CTLA4, CD3D, CAMK4, PLEKHA1, ADAM15, CD8A, PLCG1, FOS, TUBB1, HPR, NFATC2, ITK, RASGRP1, CARD11, CD28, LCK, CD3G, C3, CLU, CD8B, PRKAR2B, PLXNB2, ABLIM3
Column: pone.0125045.s008.xlsx-Table_S7a-Table_S7a_Week_1
Caption: receptor signaling (Table 5) based on 18 genes with lower levels than at baseline (**S7A Table**)  Differentially expressed genes in pathways.(a) At week 1, (b) at 3 months, (c) at 6 months.(XLSX)  Click here for additional data file

Genes (31): TRAT1, ITK, MMP8, CD3D, PRKCQ, CTLA4, IL2RB, PLCG1, MYL9, MMP9, CD28, IL2RA, MPO, ZAP70, C1QB, C1QC, CAMK4, CD3E, GNG11, CD247, CD8B, LCK, ICOS, C1QA, CD8A, RASGRP1, AZU1, ITGB3, CD40LG, FOS, CD3G
Column: pone.0125045.s008.xlsx-Table_S7b-Table_S7b_Month_3

Genes (28): SDC2, PF4, ITGB5, CD40LG, ITGB3, SMOX, IL1R2, GNG11, CXCL8, ITGA6, HGF, CXCL5, PRKCQ, CCL3L1, CCR7, XCL1, IL1R1, PDGFA, CDKN1A, PDGFC, EGF, PPBP, CCL3, CLDN5, CSF1, CXCL1, CCL3L3, CCL4
Column: pone.0125045.s008.xlsx-Table_S7c-Table_S7c_Month_6

Paper: PMC4422721
